Paper: PMC12578725
Source: Rummagene, which extracts columns of genes from supplementary tables. Genes are given as human symbols even where the study used another organism, and not in the table's order.

Column: 10238_2025_Article_1878.nxml-Table_1-Unnamed_1
Genes (21): BAP1, MINDY1, OTUB1, OTUB2, OTUD1, OTUD3, OTUD5, USP1, USP10, USP11, USP18, USP19, USP2, USP22, USP28, USP3, USP35, USP37, USP5, USP7, ZRANB1
